Paper: PMC4110113 (part 2 of 2)
Source: Rummagene, which extracts columns of genes from supplementary tables. Genes are given as human symbols even where the study used another organism, and not in the table's order.

Column: pone.0102610.s002.xlsx-Ambatipudi_et_al-Differential_Expression_reported_in_Ambatipudi_et_al
Caption: detailed result of this comparison can be found in the file – ‘Comparison_with_previous_studies.xlsx’ (see **Text S2**)  Comparison of the current study with the previous studies. The datasets of two related studies - ‘Ambatipudi et al.’ and ‘Peng et al.’ were used for generating batch-corrected integrated dataset. The file contains comparison result of findings of current study with these two studies. File contains of two sheets Ambatipudi et al.’ and ‘Peng et al.’, in which differential expression reported in these studies is compared with findings of the current study.(XLSX)  Click here for additional data file
Genes (309): GPX3, TRIML2, XK, FBXL16, ICAM2, TMEM25, TMT1A, KCNK15, MFAP4, PITX1, NFIX, CCL19, SPON1, FZD10, MUC15, GNG7, JCHAIN, CFD, SCEL, DDX60, JAM2, EYA2, LAMC2, PTHLH, FOXL2, PITX2, CA9, AMIGO2, BSPRY, KRT19, NRG1, LY6G6C, MUC20, LCE2B, FSCN1, RSAD2, DHRS2, ECM1, SH3GL3, VEGFC, TNFRSF12A, ECHDC3, DSG1, TM7SF2, MMP3, CEACAM5, F13A1, ABLIM2, ZNF750, CRNN, PDZRN3, PLBD1, CFAP251, NELL2, FUT3, GSDME, MGAT3, CA2, DNASE1L3, COMP, KRT4, MISP, MEI1, CDH3, A2ML1, LCE2C, ITGBL1, FSTL3, CEACAM7, SPNS2, SH2D5, MGLL, INHBA, PECAM1, HMGA2, DUSP6, NOSTRIN, RBP7, SPP1, GPIHBP1, ENDOU, PLEK2, SLC16A9, CRABP1, CPXM2, SYNE3, FMO2, FNDC4, FAM3D, FCER1A, ATP6V0A4, INSYN1, TCEA3, CEACAM6, BST2, BATF2, ZNF521, DIO2, FST, FCN1, TM4SF19, IFIT1, CYP4X1, SOD3, CXCL17, TTC9, RARRES2, CXCL9, LRRC15, GBP5, KLK12, KRT13, EPSTI1, CXCL13, FCRL5, ZBED3, SCNN1A, LY6K, LRRC20, VSIG10L, IFI44, WARS1, RIGI, KRT80, EMCN, ELOVL4, PCP4L1, RDH12, BEX4, KLF7, CTSC, PROCR, SLC24A3, FAM3B, PID1, CYP2R1, PLAU, GRHL3, CYP2J2, GATM, CTSL, KRT76, DAPL1, MFAP5, SELENBP1, NEIL1, SPINK7, CPNE5, FRZB, PPL, CYP27B1, TMPRSS2, SEC11C, MMP10, SLC9A9, DERL3, GAS1, BBOX1, DLGAP5, HOPX, PNOC, IFIT3, RAET1E, CXCL12, ACP3, ODAPH, MAP1LC3A, EMP1, FETUB, OR2H1, MLPH, CDC20, MAL, CYB5A, CLEC3B, CD177, CLCA4, KRT3, RGS5, TFF3, FKBP11, COL4A6, GALNT6, ALDH3A1, ARSJ, PDGFRA, CGNL1, CD79A, CTSG, C6orf15, KLK13, CRCT1, NPR3, ACTN1, RRAGD, CEP55, ITGA3, ARHGEF26, MAOB, SPAG17, NDRG4, PLAAT2, SH3BGRL2, FMOD, MAN1C1, AIF1L, SOX9, SLIT3, DPT, OASL, CRLF1, DCN, CEP15, RAD51, GBP1, RTTN, SERPINE1, TMPRSS11D, CALHM6, CCN5, TPRG1, PLPP3, CXCL10, PHYHD1, RORA, VWF, NDN, SATB1, SASH1, POF1B, HBB, TNFRSF19, CD19, AQP1, GRAMD1C, DYNLT3, NEBL, CRYAB, USP18, PARP12, ANXA9, PTN, AIM2, SPINK5, POU2AF1, ALOX12, PDPN, CLDN7, ASAP3, EPHX3, IGFBP5, NMU, IKZF2, IL1RN, KIF19, PPP1R3C, ST6GAL1, GLUL, FCGR2B, SAMD5, LPAR6, POMC, CBFA2T3, SMR3A, EXPH5, PBX1, IFI6, CXCL11, NYX, ACAA2, CBX7, PTGDS, ANKRD35, HOXC9, SLURP1, GSTA4, CLDN17, FUT6, HOXC13, PRSS27, CD274, EHF, SLAMF7, CEACAM1, TEX101, ITM2A, CX3CR1, SPARCL1, IL11, KRT81, TREM2, SELENOP, CPA3, BAMBI, ASPG, GAD1, GULP1, EPHX2, PMEL, HPGD, ZSCAN18, CD36, LYPD2, SPOCD1, STAT1, MAB21L4, TNC, FUT7, FDCSP

Column: pone.0102610.s002.xlsx-Ambatipudi_et_al-Matched_records_from_the_current_study
Genes (301): ECHDC3, CFD, MISP, CEACAM6, PTHLH, IFI44, LY6G6C, TNC, HOPX, ST6GAL1, BSPRY, ITM2A, SLIT3, ANXA9, KRT19, FSTL3, POF1B, CALHM6, MAL, DSG1, MAOB, CBX7, PDZRN3, CRNN, OASL, XK, FCGR2B, WARS1, INSYN1, GLUL, PDGFRA, CLEC3B, MEI1, IFI6, ACAA2, CD36, GNG7, SCEL, LCE2C, DDX60, CEACAM1, SCNN1A, KLK13, CEP55, FCER1A, HOXC9, INHBA, PLAAT2, RIGI, CD177, KCNK15, HBB, DLGAP5, GRHL3, NYX, CPA3, LRRC15, ALOX12, SOD3, EHF, EYA2, PITX2, FAM3D, CTSL, PTGDS, FBXL16, FUT6, IL1RN, ENDOU, SLAMF7, CRABP1, AQP1, NFIX, FOXL2, TRIML2, FST, GAS1, ICAM2, SATB1, TEX101, VSIG10L, EPHX3, RORA, FSCN1, NRG1, PPL, HPGD, F13A1, TNFRSF12A, FUT3, GPIHBP1, RSAD2, GSDME, CYP2J2, MGAT3, SPON1, CYB5A, ECM1, RAET1E, SELENOP, SLC9A9, CDH3, TM7SF2, STAT1, CXCL17, PHYHD1, CGNL1, LYPD2, PDPN, TM4SF19, AIM2, CD19, PLEK2, FKBP11, DERL3, JAM2, TMPRSS11D, OR2H1, SASH1, SPOCD1, ZSCAN18, SH2D5, PRSS27, SPARCL1, DCN, HOXC13, TMPRSS2, SMR3A, IFIT1, SPINK7, GBP5, TPRG1, CEP15, BATF2, SPINK5, ITGBL1, PLPP3, NEIL1, ARSJ, SLC16A9, CXCL9, ITGA3, FNDC4, CEACAM7, C6orf15, EMCN, FMO2, FDCSP, EPHX2, VWF, ODAPH, NOSTRIN, CLDN7, NDRG4, PID1, KRT3, GRAMD1C, NELL2, SLURP1, GAD1, RBP7, LAMC2, FCRL5, GPX3, KRT81, CLCA4, CA2, GULP1, TCEA3, LRRC20, CTSG, SAMD5, LPAR6, TMT1A, EXPH5, SYNE3, MGLL, MFAP5, AMIGO2, MAP1LC3A, CTSC, FMOD, MLPH, ACTN1, COMP, ZNF750, CD79A, TREM2, JCHAIN, SH3BGRL2, BAMBI, CXCL12, BBOX1, GSTA4, PNOC, ASAP3, ANKRD35, CRLF1, CRCT1, RAD51, PARP12, DPT, PROCR, CYP27B1, KLF7, MAB21L4, COL4A6, PTN, MUC15, CFAP251, POU2AF1, PLAU, CD274, CCL19, PECAM1, HMGA2, CLDN17, CCN5, TMEM25, LY6K, DIO2, BST2, CYP4X1, PPP1R3C, KRT13, RARRES2, MMP10, EPSTI1, MZB1, A2ML1, FZD10, IFIT3, FAM3B, ALDH3A1, ELOVL4, RRAGD, SH3GL3, FCN1, SEC11C, POMC, KLK12, MMP3, DHRS2, DUSP6, ATP6V0A4, GBP1, CXCL13, TFF3, FETUB, SELENBP1, SLC24A3, CDC20, PMEL, MFAP4, SPP1, CXCL10, RDH12, RTTN, CYP2R1, FUT7, TNFRSF19, KRT76, DYNLT3, IGFBP5, IKZF2, USP18, ARHGEF26, EMP1, CEACAM5, ZNF521, CX3CR1, PITX1, ACP3, CXCL11, NDN, MAN1C1, ABLIM2, PLBD1, IL11, NEBL, BEX4, CPXM2, DNASE1L3, CA9, VEGFC, SOX9, CBFA2T3, CRYAB, MUC20, LCE2B, FRZB, KRT80, ZBED3, SERPINE1, SPNS2, CPNE5, SPAG17, GALNT6, GATM, RGS5, KRT4

Column: pone.0102610.s002.xlsx-Peng_et_al-Gene_Symbol_Differential_expression_reported_in_Peng_et_al
Genes (24): AGO2, DEPTOR, POLR2K, HSF1, CHRAC1, NUDCD1, PUF60, MED30, FZD6, LRP12, PYCR3, GRINA, PTK2, C8orf33, ZNF707, COMMD5, UTP23, TAF2, MRPL13, DCAF13, NDUFB9, RIMS2, LY6K, EXT1

Column: pone.0102610.s012.xls-TargetList-GeneName
Caption: of therapeutic targets along with associated analysis data can be found in ‘OC_Targets.xls’ (see **Text S12**)  List of potential therapeutic targets for oral cancer. Contains two sheets ‘TargetList’ and ‘IntegrativeAnalysis’. ‘TargetList’ contains list of therapeutic targets for oral cancer found to be most potential. This sheet contains following columns: (a) GeneName→NCBI Gene Symbol; (b) Annotation Source→Source of annotation for the concerned gene, ‘MN’ means that annotations for this gene was inferred from articles related with mouth neoplasm or oral cancer, whereas ‘C’ means that annotations are not specific to oral cancer and were inferred using generic term ‘neoplasms’ or cancer; (c) Connections_cancer→Total no. of significant connections in cancer condition detected by dependency network analysis; (d) Connections_control→Total no. of significant connections in control condition detected by dependency network analysis; (e) Diff→Difference between connections under cancer and control condition (i.e. Diff = Connections_cancer−Connections_control); (f) logFC→Log fold change value obtained from limma/differential expression analysis; (g) Adjusted p_value→Adjusted p_value obtained from limma/differential expression analysis; (h) Apoptosis→Right mark indicates that gene is associated with apoptosis, and cross mark indicates otherwise; (i) Angiogenesis→Right mark indicates that gene is associated with angiogenesis, and cross mark indicates otherwise; (j) CellProliferation→Right mark indicates that gene is associated with cell proliferation, and cross mark indicates otherwise; (k) Inflammation→Right mark indicates that gene is associated with inflammation, and cross mark indicates otherwise; (l) Metastasis→Right mark indicates that gene is associated with metastasis, and cross mark indicates otherwise; (m) TherapeuticTarget→Right mark indicates that gene is reported to be therapeutic target, and cross mark indicates otherwise; (n) CausalHypothesis→Right mark indicates that gene has been identified as significant hypothesis by causal reasoning, and cross mark indicates otherwise; (o) CausalNetGene→Right mark indicates that gene has been identified as downstream gene by causal reasoning, and cross mark indicates otherwise; (p) CausalNetDegree→Total no. of the neighboring directly connected genes based on causal relationship; (q) CausalPathway(s) →The name of Kegg pathway(s) used to infer causal relationships in which gene is involved; (r) TTD-TargetType→Classification of target inferred from TTD database; (s) TTD-TargetDiseases→List of disease(s) in which gene plays role of therapeutic target (inferred from TTD). ‘IntegrativeAnalysis’ contains initial list of candidate therapeutic target genes along with attributes used for identifying potential therapeutic genes.(XLS)  Click here for additional data file
Genes (30): CCNA1, SKIL, CCL11, AREG, ADM, CD70, AGT, GNRHR, CXCL5, ID4, ITGAV, CTLA4, CCN5, WNT5A, CCN2, TP53, LYN, NUPR1, UCHL1, DIRAS3, SOD2, CCND2, ITGA5, CD86, CADM1, SOX9, EGFR, TSPAN1, IRS1, HSPB8

Column: pone.0102610.s012.xls-IntegrativeAnalysis-GeneName
Genes (551): PDPN, LAMP3, TRPS1, EPHX2, FMNL2, VEGFC, PRKDC, IFI27, ETS1, TM7SF2, ECT2, CYP27B1, FETUB, BIRC2, CEACAM6, TF, PRIM2, CYP2C18, MMP1, PLAGL1, SMPD3, MXI1, CTLA4, BTC, MPHOSPH6, EDNRB, CCND2, ABCB1, FAM3B, BEX2, TNFSF10, P2RY1, IFIH1, PTGES, NOS1, IFI6, CD19, DCT, CDKN3, SLIT3, IRF1, TST, CCNA1, CLDN7, NUCB2, P2RY2, ASAP3, IL1B, THBS2, MMP3, BCL2A1, MYH9, TEC, CDKN2A, EFNB1, SFRP4, RIGI, HLF, SOX9, FRZB, IFI44, NELL2, SEC14L2, TSPAN1, SOSTDC1, RBP1, RARG, CD14, CENPE, TYRO3, KLK7, MGLL, CX3CR1, KLF4, GUCY2C, KAT2B, ASAH1, FABP4, TPM1, TYR, TFAP2B, ANGPTL1, HSPB8, PMEL, RRAS, CLU, RGS5, DCBLD2, BLM, MAS1L, ADM, FNDC3B, FST, OAS1, SPRY2, MAF, FBN2, KIF18A, NRG1, MAP3K1, PDGFA, F2RL1, ITIH5, OSGIN1, NUPR1, VMP1, SHC1, IL17RD, SPINK7, RORA, KRT17, GLUL, TGFBR3, APOL2, ACP3, PI3, KRT15, MAP2, MMRN1, TAP1, PTGS1, IGFBP2, PDZD2, PRSS3, APLNR, S100A7, KRT13, EXT1, CENPF, RAET1E, ITGB1, PITX1, MELK, ABCA1, P2RY6, SPHK1, CCN6, TRIO, CX3CL1, RBBP8, PRDM14, CD79A, BRMS1, CHMP5, KLK1, CYP17A1, DIRAS3, IL17RB, ITPR2, DACT3, APOD, PMEPA1, HMGCR, IL6, JAM2, PLA2G7, EFNA2, RAD51, DIRAS1, LYPD3, CXCL17, LIMK1, STAT2, MMP11, TPPP3, F2RL2, UCHL1, TIMELESS, NLRP2, LRATD1, E2F7, EIF2S1, CTSG, FAP, IL32, MMP10, FUT7, SIX3, AREG, NRTN, S100A7A, KIF20B, PLD1, SKIL, SMPD2, ATG5, IFIT5, NELL1, CMA1, SOD2, XAF1, CCL3L3, MKI67, DLX4, ANKS1B, CD70, BRCA2, IGF2BP1, GLS, PSCA, PRKCQ, NUDCD1, KDM1A, CASP1, NDC80, APAF1, CCL13, CD86, SLC6A2, PTP4A1, SLC3A2, COL7A1, CYP2C19, PLEC, ATIC, TRPV6, ABCC3, PTGDS, RPS6KA6, OCLN, CBFA2T3, TMPRSS2, ADAM9, IL24, IRS1, VEGFD, CCNA2, CEBPB, CD1A, SERPINA5, MMAB, ZYX, PTHLH, CRAT, SELE, LIMS1, ISL1, CCM2, NFIX, ITGA2, CCNE1, UBASH3B, CXCR2, RHOC, LTB4R2, BARX2, APOBEC3A, AURKA, QSOX2, CFB, CDH3, ELANE, TK1, ANG, AGT, ACKR1, KDM7A, C5AR1, VLDLR, CCL15, SASH1, CASP7, MYBL2, CD44, MSMB, CDC20, PLAU, CFTR, CCN5, ATOH1, HPRT1, GPX3, TSPYL5, MAPK13, IL20, OGN, SDC4, DLEC1, ITGA5, AATF, TEX101, KCNH1, CBX7, AMOT, TSPAN8, DPEP1, MACC1, SLCO1B3, HENMT1, NNAT, SELL, EPHB2, GPRC5A, FUT3, SNCAIP, DSG1, HSPA1A, GZMA, BST2, CSF2, CLSPN, KCNIP3, RHOB, ITPR3, CXCL10, APBB1, CYSLTR1, CXCL8, LDHD, CKS2, LY6D, APP, ODC1, MEIS1, NPBWR2, SLC38A3, DLX5, LY6K, GNLY, CCL14, PIM1, SPECC1, PPFIA1, CAPN6, BMP7, CALD1, POMC, TTR, LOXL2, SLC9A1, TYMP, ATAD2, SFTPD, PTPN12, ISM1, EXO1, TIMP4, RAC2, SPINK6, EVPL, PLEK, KIF20A, CCN2, GDF10, TYRP1, LMNB1, TPX2, WARS1, CHEK1, ADAM19, SMO, CALB2, PLAUR, STK17A, HOXD10, CCR2, CRYM, CADM4, PCLAF, DUSP4, PLAAT4, TNFRSF9, JUN, GAS1, DNASE1L3, GALR2, NTRK3, LRRC4, GINS1, MMP7, NR3C2, ELN, PDE7A, ANXA5, DIO2, VIT, PRLR, IRX5, ANGPT4, DUOXA1, SNAI2, SULF1, SAA1, FGFR2, CCL21, ESM1, MUC15, ART4, TP53, MAP1LC3A, TLR2, GNRHR, FCMR, BCL2L11, LAMB3, CD34, RHOV, CYP2C9, GLI3, F3, PSMA7, IL1RN, CFP, DKK4, EGFR, ADAM23, PDIK1L, NTRK2, CADM1, FADD, TGM3, PALM, CYP24A1, PITX2, DDAH2, IGFBP5, TNFRSF10B, IFI16, EIF2AK2, CCL19, NUAK1, CXCL11, MAP2K6, TFRC, FOXE1, FEZ1, CMTM5, IL7R, CYP3A4, AGRN, HSPB2, AQP3, LDOC1, ID4, CCL11, CXCL3, IL2RA, CXCL9, ST3GAL5, DUSP6, CALB1, IGF2BP3, TGFB1, CD151, FOXM1, PKP2, SDC3, PBX1, TGM1, NRP2, SCNN1A, MMP9, CXCL5, PANX1, CXCL2, CTSL, LRP12, CCL18, PTK6, MCL1, TEK, NOTCH3, ASAP1, CLEC3B, NFIL3, DKK2, PLA2G1B, RAPGEF1, TNFRSF17, BCL2L10, MAPT, IGF2BP2, MAPK7, ZG16B, GREM1, GAST, HOXB9, ANGPT2, MAGI1, PHLDA1, AR, NDRG2, GAB2, NME1, KRT31, AMPD1, LYN, NCF2, CD274, PML, ETV4, ITGAV, WNT5A, TNS4, CD1C, PEBP4, PITPNM3, ELF4, PTN, LCP2, PLXNA1, CCL3, TGIF1, PTAFR, TNC, MAD2L1, AADAC, POSTN, ANKRD1, BIRC5, FAT1, ITGA6, BMX, UBE2C, CDC25B, ECM1, FBLIM1, STX1A, TNFRSF12A, DOCK5, CYP2J2, HMMR, CD1E, MET, MS4A1, DCN, FN1, MICU1, PAK1, EMCN, MAP3K20, COL4A2, STK3, CCNB2, CXCL12, NBN, FCGR3B, RNASEH2A, CTNNBIP1, LGALS3BP, CCDC6, CLDN5, LGALS1, PADI1, TREM1, TBP, PAG1, SERPINE1, ELF5, CEACAM1, AQP1
